Paper: PMC13676917
Source: Rummagene, which extracts columns of genes from supplementary tables. Genes are given as human symbols even where the study used another organism, and not in the table's order.

Column: mmc1.pdf-11-Closest_Gene
Genes (10): CCR6, CD40, CTLA4, FCRL2, HLA-DPB1, HLA-DQB1, LPP, MICA, TSHR, VANGL2
